Paper: PMC12395737
Gene lists read by software from the paper's tables and supplementary files (Rummagene). Names were converted to human gene symbols, whatever the organism studied; row order is not kept.

Column: 13287_2025_Article_4589.nxml-Table_3-Gene_symbol
Genes (18): ACAN, ALPL, COL10A1, COL1A1, COL2A1, GDF5, IBSP, ICAM1, MMP13, PTX3, RUNX2, SKIL, SLC2A3, SLC2A5, SOX9, SPP1, TGFB3, TIMP2

Column: 13287_2025_Article_4589.nxml-Table_4-miR-193a-5p_vs_NC
Genes (24): CCL20, CCN5, ERRFI1, GDF5, IBSP, ICAM1, IPMK, LRRC17, NAMPT, OCLN, PTX3, RCAN1, RHCG, S100A4, SERPINE1, SKIL, SLC2A3, SLC2A5, SOD2, SPP1, TGFB3, TLR2, TMED5, TWF1
